Paper: PMC9657309
Source: Rummagene, which extracts columns of genes from supplementary tables. Genes are given as human symbols even where the study used another organism, and not in the table's order.

Column: ijms-23-13492.nxml--Genotype
Genes (11): ACE CDH4 COL13A1 HECW1 ID1 LAMA2 PKHD1L1 PLAT SEMA6A STK38L TEAD1

Column: ijms-23-13492.nxml--Gene
Genes (10): ACE CDH4 COL13A1 HECW1 LAMA2 PKHD1L1 PLAT SEMA6A STK38L TEAD1
